Paper: PMC7774725
Source: Rummagene, which extracts columns of genes from supplementary tables. Genes are given as human symbols even where the study used another organism, and not in the table's order.

Column: CAM4-9-9471.nxml--Genes
Caption: proportional hazard regression analysis on each data. Using p < 0.05 and HR < **1**  Univariate regression analysis was performed on the OS of 9 genes and BRCA patients in training setsHR(95%CI)STXBP3PKN2TCAPSTARD3CDR2LPNMTGPR4ANGPT2CAPN5
Genes (9): ANGPT2, CAPN5, CDR2L, GPR4, PKN2, PNMT, STARD3, STXBP3, TCAP

Column: CAM4-9-9471-s005.docx-0-Target_Gene
Caption: Table S2  Click here for additional data file
Genes (10): ANGPT2, CAPN5, CDR2L, GAPDH, GPR4, PKN2, PNMT, STARD3, STXBP3, TCAP

Column: CAM4-9-9471-s006.docx-0-Gene_name
Caption: Table S3  Click here for additional data file
Genes (8): ANGPT2, CAPN5, CDR2L, GPR4, PKN2, PNMT, STARD3, TCAP
